Paper: PMC4319764
Gene lists read by software from the paper's tables and supplementary files (Rummagene). Names were converted to human gene symbols, whatever the organism studied; row order is not kept.

Column: pone.0116977.s002.xlsx-Sheet1-GeneSymbol
Caption: contrast, patients with endometriosis and those without differed significantly with regard to 135 SCNAs (**S2 Table**)  Data of genes different between patients with and without endometriosis.(XLSX)  Click here for additional data file
Genes (56): DMP1, ENOX1, SHISA6, FSHR, DGKB, TSC1, ABCA13, HERC1, ZC3H13, PMPCA, VSTM2A, SPMIP7, EGFR, TRPM3, PKD1L1, BMPER, UBAC1, MED27, BBS9, WIPF3, DPY19L1, COL28A1, VPS41, TNS3, TTF1, EIF2AK4, NTNG2, CACNA1B, ZNRF2, SPMIP4, CRPPA, ADAMTSL2, GRB10, SFRP4, RAPGEF1, ITPRID1, SUGCT, TMEM196, THSD7A, SDK1, SETX, OCA2, LRRC28, ZNF713, SURF4, NXPH1, PDE1C, FCN2, COL5A1, ELMO1, RYR3, QSOX2, RPA3, COX10, CREB5, GRK3
